Paper: PMC8214150
Gene lists read by software from the paper's tables and supplementary files (Rummagene). Names were converted to human gene symbols, whatever the organism studied; row order is not kept.

Column: mmc2.xlsx-Tabelle1-Gene_names
Caption: Supplemental Table S2
Genes (580): AARS1, ABCE1, ACADVL, ACBD3, ACLY, ACO2, ACTG1, ACTL6A, ACTN4, ACTR1A, ACTR2, ACTR3, AGR2, AHNAK, AIFM1, AK2, AKR1A1, AKR1B1, AKR1B10, AKR1C2, AKR1C3, ALDH1A1, ALDH2, ALDH3A1, ALDH3A2, ALDH7A1, ALDOA, ALDOB, ALYREF, ANP32A, ANXA1, ANXA3, ANXA4, ANXA5, ANXA6, ANXA7, AP1M1, AP2A2, AP2B1, AP2M1, AP3S1, API5, APRT, ARHGDIA, ARPC1A, ARPC5, ARPP19, ASPH, ATG3, ATIC, ATP5F1A, ATP5F1B, ATP5F1D, ATP5MG, ATP5PB, ATP5PO, ATP6V0D1, ATP6V1A, ATP6V1B2, ATP6V1E1, ATP6V1H, BASP1, BCAP31, BLVRA, BLVRB, BTF3L4, C1QBP, CALR, CALU, CAND1, CANX, CAP1, CAPG, CAPN1, CAPN2, CAPRIN1, CAPZB, CARHSP1, CAST, CBR1, CBX3, CCT2, CCT3, CCT6A, CCT7, CCT8, CDC42, CDC5L, CDK1, CEACAM6, CFL1, CHGB, CHMP4B, CHMP5, CHTOP, CIRBP, CISD2, CKAP4, CLIC1, CLU, CMPK1, CNN2, CNN3, CNOT1, CNOT9, COL1A1, COPB1, COPB2, COPG2, COPS3, COTL1, COX4I1, COX5A, CP, CPS1, CPSF6, CREB1, CRYZ, CSRP1, CSRP2, CTNNB1, CTSB, CTSC, CTSD, CTTN, CYCS, CYFIP1, CYRIB, DDX23, DDX6, DHX9, DLD, DNAJB4, DNAJC7, DNM1L, DRG1, ECH1, EDF1, EEF1D, EEF1G, EEF2, EFTUD2, EHD3, EHD4, EIF2S1, EIF3E, EIF3G, EIF3I, EIF3J, EIF3K, EIF3L, EIF4A1, EIF4A3, EIF4G2, EIF4H, EIF5A2, ELAVL1, ELOC, ENAH, ENO1, EPHX1, EPN2, EPRS1, ERH, ERP29, ESYT1, ETF1, ETFA, ETFB, EZR, FASN, FGA, FGB, FGG, FKBP4, FLNA, FLNB, FN1, FTH1, FUBP1, FUBP3, FUS, G6PD, GANAB, GAPDH, GDI2, GET3, GFPT1, GMFB, GMPS, GNA11, GNAI1, GNB4, GOLPH3, GOT2, GPD1L, GPI, GPS1, GRB2, GSR, GSTK1, GSTP1, GTF2I, H1-0, H4C1, HADHA, HCFC1, HDAC1, HMGB2, HMGB3, HNRNPA2B1, HNRNPC, HNRNPD, HNRNPDL, HNRNPF, HNRNPL, HNRNPM, HNRNPUL1, HNRNPUL2, HP1BP3, HPRT1, HSD17B10, HSD17B11, HSD17B4, HSP90AA1, HSP90AB1, HSP90B1, HSPA5, HSPA8, HSPA9, HSPB1, HSPD1, HSPE1, HSPG2, HUWE1, HYOU1, IDH1, ILF2, ILK, IMMT, IPO5, IQGAP1, IST1, ITGB1, KHDRBS1, KHSRP, KPNA3, KPNB1, KRT18, KTN1, KYNU, LAMA1, LAMB1, LAMC1, LANCL2, LDHA, LDHB, LGALS1, LMNA, LMNB1, LMNB2, LRPPRC, LRRC59, LSM2, LTA4H, LUC7L3, LYPLA2, MAPK1, MARCKS, MAT2A, MATR3, MCM4, MDH1, MDH2, MEMO1, MIF, MSN, MTA2, MTHFD1, MTPN, MUC5AC, MUC5B, MVP, MYBBP1A, MYEF2, MYH9, MYL9, MYOF, NAA15, NACA, NAP1L1, NCKAP1, NDUFAB1, NID1, NIPSNAP2, NME1, NPEPL1, NPEPPS, NPLOC4, NPM1, NQO1, NSF, NSFL1C, NUCB1, NUCLEOLIN, NUDT21, NUP107, NUP205, OGDH, OGT, OSTF1, OXSR1, P4HB, PABPC1, PAFAH1B3, PARK7, PARP1, PCBP1, PCBP2, PCNP, PDAP1, PDCD6IP, PDIA3, PDIA4, PDIA6, PDLIM1, PDS5B, PEBP1, PFKP, PFN1, PFN2, PGAM1, PGD, PGK1, PHB1, PHB2, PICALM, PIP4K2A, PKM, PLEC, PLIN3, PLOD2, POLR2B, PPA2, PPIA, PPIB, PPIH, PPP1CB, PPP1R12A, PPP2R1A, PPP2R2A, PPP2R5D, PRDX1, PRDX3, PRDX4, PRDX5, PRDX6, PRKAR1A, PRKCSH, PRKDC, PRPF19, PRPF6, PRPF8, PRPS1, PRPS2, PRPSAP2, PSMA4, PSMB3, PSMC1, PSMC2, PSMC3, PSMC4, PSMC6, PSMD1, PSMD14, PSMD6, PSMD7, PSME1, PSPC1, PTBP1, PTK2, PTMA, PTPA, PTPN11, PUF60, PXDN, PYCR1, PYGB, PYM1, QKI, RAB10, RAB14, RAB1A, RAB2A, RAB5B, RAB5C, RAB7A, RAB8B, RACK1, RAD23B, RALB, RAN, RANBP1, RAP1GDS1, RARS1, RBBP4, RBM12, RBM25, RBM39, RBM4B, RBM8A, RBMS1, RCC2, RDX, RPL11, RPL12, RPL13, RPL13A, RPL15, RPL17, RPL18, RPL19, RPL22, RPL23, RPL23A, RPL27, RPL28, RPL29, RPL30, RPL31, RPL34, RPL36, RPL37A, RPL38, RPL4, RPL6, RPL7, RPL7A, RPLP2, RPN1, RPN2, RPRD1B, RPS13, RPS14, RPS15A, RPS16, RPS17, RPS18, RPS23, RPS24, RPS27, RPS28, RPS3, RPS3A, RPS4Y2, RPS5, RPS7, RPS9, RPSA, RRBP1, RSU1, RTN4, RTRAF, RUVBL1, RUVBL2, S100A11, S100A4, S100P, SCAMP1, SEC22B, SEC61A1, SEPHS1, SERBP1, SERPINB1, SERPINH1, SF3B3, SF3B6, SFN, SH3GLB1, SIN3A, SKP1, SLC12A2, SLC3A2, SMARCA2, SMARCC2, SMC3, SMU1, SND1, SNRNP70, SNRPA, SNRPD2, SNRPD3, SNRPE, SNX12, SNX2, SNX3, SNX6, SOD1, SPTAN1, SPTBN1, SRP54, SRSF3, SRSF6, SRSF7, SSR1, STAM, STAT3, STAU1, STIM1, STIP1, STK3, STOM, STXBP1, SUPT16H, TAGLN2, TALDO1, TARDBP, TBCB, TCP1, TFG, TGFBI, TGM2, TKFC, TKT, TLN1, TLN2, TMED10, TMED2, TMED4, TMOD3, TMSB4X, TMX3, TNPO1, TOMM22, TPI1, TPT1, TRA2A, TRAP1, TRIM28, TST, TUBB, TUBB3, TUFM, TXN, TXNDC5, TXNRD1, U2AF2, UBA1, UBE2K, UBE2L3, UBR4, UCHL1, UFM1, UGDH, UPF1, UQCRC1, UQCRC2, USP10, USP14, USP5, VAPA, VAPB, VBP1, VCP, VDAC1, VDAC2, VDAC3, VIM, VPS26A, VPS29, WTAP, XPO1, XRCC5, XRCC6, YTHDF3, YWHAB, YWHAE, YWHAG, YWHAZ, ZNF326

Column: mmc1.xlsx-Tabelle1-Gene_names
Caption: Supplemental Table S1
Genes (1491): A1CF, A2M, AARS1, ABCC1, ABCC2, ABCC3, ABCD3, ABCE1, ABCF1, ABCF2, ABHD10, ABHD14B, ABLIM1, ACAA1, ACAA2, ACADM, ACADVL, ACAT1, ACBD3, ACIN1, ACLY, ACO1, ACO2, ACOT9, ACOX1, ACP1, ACSL3, ACTB, ACTN1, ACTN4, ACTR1A, ACTR1B, ACTR2, ACTR3, ACY1, ADAM10, ADAR, ADD1, ADH5, ADH6, ADK, ADPGK, ADSL, ADSS2, AFP, AGFG1, AGK, AGPS, AGR2, AHCY, AHNAK, AHNAK2, AHSA1, AHSG, AIFM1, AIMP1, AIMP2, AIP, AK2, AK3, AK4, AKAP12, AKR1A1, AKR1B1, AKR1B10, AKR1C2, AKR1C3, AKR7A2, ALCAM, ALDH16A1, ALDH18A1, ALDH1A1, ALDH1B1, ALDH2, ALDH3A1, ALDH3A2, ALDH7A1, ALDH9A1, ALDOA, ALDOC, ALYREF, ANKFY1, ANP32A, ANP32B, ANP32E, ANXA1, ANXA11, ANXA13, ANXA3, ANXA4, ANXA5, ANXA6, ANXA7, AP1G1, AP1M1, AP2A1, AP2A2, AP2B1, AP2M1, AP3B1, APEH, APEX1, API5, APMAP, APOA1, APOB, APOC3, APOH, APOO, APRT, ARCN1, ARF4, ARF6, ARHGAP1, ARHGDIA, ARHGEF1, ARL1, ARL3, ARL6IP1, ARL6IP5, ARPC1B, ARPC2, ARPC3, ARPC4, ARPC5, ARPP19, ARRB1, ARSA, ASAH1, ASPH, ATIC, ATL3, ATOX1, ATP1A1, ATP1B1, ATP2A2, ATP2B1, ATP5F1A, ATP5F1B, ATP5F1C, ATP5F1D, ATP5ME, ATP5MF, ATP5MG, ATP5MK, ATP5PB, ATP5PD, ATP5PF, ATP5PO, ATP6V1A, ATXN2L, AUP1, BANF1, BASP1, BAX, BAZ1B, BCAM, BCAP31, BCCIP, BID, BIN1, BIRC6, BKGD, BLMH, BLVRA, BLVRB, BOLA2, BOP1, BPNT1, BRIX1, BROX, BSG, BTF3, BUB3, BZW1, BZW2, C19orf33, C1QBP, C3, CA12, CA9, CACNA2D1, CACYBP, CAD, CALD1, CALR, CALU, CAMK2D, CAND1, CANX, CAP1, CAPG, CAPN1, CAPN2, CAPNS1, CAPRIN1, CAPZA1, CAPZA2, CAPZB, CARHSP1, CARS1, CAST, CAT, CAVIN1, CBR1, CBX3, CBX5, CCAR1, CCAR2, CCDC124, CCNT1, CCT2, CCT3, CCT4, CCT5, CCT6A, CCT7, CCT8, CD109, CD2AP, CD44, CD59, CDC37, CDC42, CDC5L, CDH1, CDH17, CDKN1B, CDS2, CDV3, CEACAM6, CENPV, CERS2, CFL1, CHCHD3, CHCHD4, CHGB, CHLSN, CHMP2A, CHMP4A, CHMP4B, CHORDC1, CHP1, CHTOP, CIAO2B, CIAPIN1, CISD1, CISD2, CKAP4, CKAP5, CKMT1A, CLIC1, CLINT1, CLIP2, CLMN, CLPTM1, CLPX, CLTA, CLTC, CLU, CLUH, CMAS, CMBL, CMC1, CMPK1, CNDP2, CNN2, CNOT12, CNP, CNPY2, CNTN1, COA6, COMT, COPA, COPB1, COPB2, COPE, COPG1, COPS2, COPS8, COPZ1, CORO1B, CORO1C, COTL1, COX20, COX4I1, COX5A, COX5B, COX6B1, COX6C, CP, CPD, CPLX2, CPNE1, CPNE3, CPOX, CPPED1, CPS1, CPSF6, CPT1A, CRIP2, CRK, CRYZ, CS, CSDE1, CSE1L, CSRP1, CSTB, CTBP2, CTNNA1, CTNNB1, CTNND1, CTSA, CTSB, CTSC, CTSD, CTSZ, CTTN, CYB5A, CYB5B, CYB5R3, CYC1, CYCS, CYP2S1, CYP4F11, CYRIB, CZIB, DAD1, DARS1, DAZAP1, DBI, DBN1, DBNL, DCBLD2, DCTN1, DCTN2, DCTN4, DCTPP1, DDAH1, DDAH2, DDB1, DDOST, DDRGK1, DDX1, DDX17, DDX18, DDX21, DDX23, DDX39B, DDX42, DDX46, DDX5, DDX6, DECR1, DECR2, DEK, DENR, DERA, DERL1, DFFA, DHRS7, DHX15, DHX9, DIABLO, DIAPH1, DKC1, DLD, DLST, DNAAF5, DNAJA1, DNAJA2, DNAJC9, DNM1, DNM1L, DNM2, DNPEP, DPM1, DPP3, DPP7, DPYSL2, DRG1, DSG2, DSP, DSTN, DTD1, DTYMK, DUT, DYNC1H1, DYNC1I2, DYNC1LI1, DYNC1LI2, DYNLL1, DYNLL2, EBNA1BP2, ECH1, ECHS1, ECI1, EDC4, EDF1, EEF1A2, EEF1B2, EEF1D, EEF1G, EEF2, EFTUD2, EGLN1, EHD2, EIF2A, EIF2AK2, EIF2S1, EIF2S2, EIF3A, EIF3B, EIF3D, EIF3E, EIF3F, EIF3G, EIF3I, EIF3J, EIF3L, EIF4A1, EIF4A3, EIF4B, EIF4E, EIF4G1, EIF4G2, EIF4H, EIF5, EIF5B, EIF6, ELAVL1, ELOB, ELOC, ELP1, EMC1, EMD, EML4, ENO1, ENO2, EPB41L1, EPDR1, EPHX1, EPN1, EPRS1, EPS15L1, ERH, ERLIN2, ERMP1, ERO1A, ERP29, ERP44, ERRFI1, ESD, ESYT1, ESYT2, ETF1, ETFA, ETFB, ETHE1, EWSR1, EXOC4, EZR, F11R, FABP5, FADS2, FAF2, FAH, FAM107B, FAM120A, FAM162A, FARSA, FARSB, FASN, FBL, FBLN1, FCGBP, FEN1, FGG, FH, FIS1, FKBP10, FKBP1A, FKBP2, FKBP3, FKBP4, FLII, FLNA, FLNB, FLOT1, FLOT2, FLYWCH2, FN1, FSCN1, FTH1, FTL, FTSJ3, FUBP1, FUBP3, FUS, FXR1, FXYD2, G3BP1, G6PD, GAA, GALE, GALK1, GALM, GALNT2, GALNT7, GANAB, GAPDH, GAR1, GART, GBE1, GC, GCLC, GCLM, GCN1, GDI1, GDI2, GFM1, GFPT1, GGCT, GGH, GLA, GLB1, GLG1, GLO1, GLOD4, GLRX, GLRX3, GLRX5, GMFB, GMPS, GNAI2, GNAI3, GNAS, GNB1, GNG12, GNPNAT1, GNS, GORASP2, GOT1, GOT2, GPD2, GPI, GPX1, GPX2, GRB2, GRHPR, GRN, GRPEL1, GSN, GSPT2, GSR, GSS, GSTK1, GSTO1, GSTP1, GTF2F1, GTF2I, GTPBP4, GUSB, H1-0, H1-10, H1-2, H1-3, H1-4, H4C1, HACD3, HADHA, HADHB, HAGH, HARS1, HBA1, HCCS, HCFC1, HDAC1, HDDC2, HDGF, HDLBP, HEBP2, HEXA, HEXB, HEXIM1, HGD, HIBADH, HINT1, HINT2, HK1, HM13, HMGA1, HMGB1, HMGB2, HMGB3, HNRNPA0, HNRNPA2B1, HNRNPA3, HNRNPAB, HNRNPD, HNRNPDL, HNRNPF, HNRNPH1, HNRNPH2, HNRNPH3, HNRNPK, HNRNPL, HNRNPM, HNRNPR, HNRNPU, HNRNPUL1, HNRNPUL2, HP1BP3, HPGD, HPRT1, HSD17B10, HSD17B11, HSD17B12, HSD17B4, HSP90AA1, HSP90AB1, HSP90B1, HSPA2, HSPA4, HSPA5, HSPA8, HSPA9, HSPB1, HSPBP1, HSPD1, HSPE1, HSPH1, HTATIP2, HTATSF1, HUWE1, HYOU1, IARS1, IARS2, IDE, IDH1, IDH2, IDH3A, IDI1, IGF2BP1, IGF2BP3, IGFBP3, ILF2, ILF3, ILK, IMMT, IMPA1, IMPDH2, INF2, IPO4, IPO5, IPO7, IPO9, IQGAP1, IQGAP2, IRF2BP2, IRS2, ITGA3, ITGA6, ITGAV, ITGB1, ITGB4, ITGB5, ITIH2, ITPA, JPT1, JUP, KARS1, KHDRBS1, KHSRP, KIF20B, KIF5B, KLC4, KPNA2, KPNA4, KPNB1, KRT1, KRT10, KRT18, KRT2, KRT7, KRT8, KRT9, KTN1, KYNU, LACTB2, LAMB1, LAMP2, LANCL1, LAP3, LARP4B, LARS1, LASP1, LBR, LDHA, LDHB, LETM1, LGALS1, LGALS3, LGALS3BP, LIMCH1, LMAN1, LMAN2, LMNA, LMNB1, LMNB2, LMO7, LONP1, LPP, LRPPRC, LRRC47, LRRC59, LRRFIP1, LSM2, LSM3, LSM8, LTA4H, LTF, LUC7L2, LUC7L3, LYPLA1, M6PR, MACROH2A1, MACROH2A2, MAGED2, MAK16, MANF, MAP1B, MAP2K2, MAP4, MAPK1, MAPRE1, MARCKS, MARCKSL1, MAT2A, MAT2B, MATR3, MAVS, MBNL1, MBOAT7, MCM3, MCM5, MCM7, MCU, MDH1, MDH2, ME1, MESD, METAP2, MGST1, MGST3, MID1, MIF, MISP, MLEC, MLPH, MPDU1, MPI, MPST, MRE11, MRPL12, MRPL37, MRPS17, MRPS23, MSN, MT-CO2, MTCH2, MTDH, MTHFD1, MTPN, MTUS1, MUC5AC, MUC5B, MVP, MYADM, MYBBP1A, MYDGF, MYG1, MYH10, MYH9, MYL6, MYO15B, MYO18A, MYO1B, MYO1C, MYO1E, MYOF, NACA, NAGA, NAGK, NAMPT, NANS, NAP1L1, NAP1L4, NAPA, NARS1, NASP, NAXE, NCEH1, NDRG1, NDUFA12, NDUFA2, NDUFA5, NDUFA6, NDUFA8, NDUFA9, NDUFAB1, NDUFB10, NDUFB11, NDUFB4, NDUFS1, NDUFS2, NDUFS3, NDUFS6, NDUFV1, NDUFV2, NEDD8, NENF, NFU1, NHERF1, NHERF2, NIBAN2, NIPSNAP1, NIT2, NLN, NME1, NME3, NMT1, NOL3, NOLC1, NONO, NOP10, NOP2, NOP56, NOP58, NPEPPS, NPLOC4, NPM1, NQO1, NR3C1, NRP1, NSF, NSFL1C, NSUN2, NT5DC1, NT5E, NTPCR, NTS, NUCB1, NUCB2, NUCLEOLIN, NUDC, NUDT21, NUDT5, NUMA1, NUP155, NUP205, NUP210, NUP35, NUP62, NUP93, NUP98, NUTF2, OAT, OCIAD1, OCIAD2, OLA1, OTUB1, OXSR1, P4HA1, P4HB, PA2G4, PABPN1, PAFAH1B1, PAFAH1B2, PAFAH1B3, PAICS, PAIP1, PAK2, PAK4, PAPSS2, PARK7, PARP1, PARP4, PAWR, PCBD1, PCBP1, PCBP2, PCK2, PCMT1, PCNA, PCNP, PCYOX1, PDAP1, PDCD11, PDCD4, PDCD5, PDCD6, PDCD6IP, PDE3A, PDHA1, PDHB, PDIA3, PDIA4, PDIA6, PDLIM1, PDLIM5, PDXK, PEBP1, PELP1, PEPD, PES1, PFAS, PFKL, PFKP, PFN1, PGAM1, PGD, PGK1, PGLS, PGM1, PGRMC1, PGRMC2, PHB1, PHB2, PHPT1, PICALM, PIH1D1, PIN1, PIR, PITPNB, PITRM1, PKM, PKP3, PLA2G4A, PLD3, PLEC, PLG, PLIN2, PLIN3, PLP2, PLPBP, PLS1, PLS3, PMM2, PMVK, PNP, PNPLA6, PNPO, POF1B, POLR2M, PON2, PON3, POR, PPA1, PPA2, PPIA, PPIB, PPM1A, PPM1G, PPME1, PPP1CA, PPP1CB, PPP1R12A, PPP1R14B, PPP2CB, PPP2R1A, PPP2R2A, PPT1, PRAF2, PRDX1, PRDX3, PRDX4, PRDX5, PRDX6, PREP, PRKAR2A, PRKCA, PRKCSH, PRKDC, PRKRA, PRMT1, PRMT5, PROCR, PRPF19, PRPF4, PRPF8, PRPS1, PRRC2C, PSAP, PSAT1, PSIP1, PSMA1, PSMA2, PSMA3, PSMA4, PSMA5, PSMA6, PSMB1, PSMB2, PSMB3, PSMB4, PSMB5, PSMB6, PSMB7, PSMC1, PSMC2, PSMC3, PSMC4, PSMC5, PSMC6, PSMD1, PSMD11, PSMD12, PSMD13, PSMD2, PSMD3, PSMD4, PSMD5, PSMD6, PSMD8, PSMD9, PSME1, PSME3, PSMF1, PSPC1, PTBP1, PTGES3, PTGR1, PTMA, PTPA, PTPN12, PTRH2, PTRHD1, PUF60, PURA, PYGB, PYGL, PYM1, PZP, RAB10, RAB11B, RAB14, RAB1A, RAB1B, RAB27B, RAB2A, RAB34, RAB3D, RAB5C, RAB7A, RACK1, RAD23B, RALB, RALY, RAN, RANBP1, RANBP2, RANGAP1, RAP1B, RARS1, RAVER1, RBBP4, RBBP7, RBM14, RBM25, RBM3, RBM39, RBM4, RBM42, RBM8A, RCC1, RCC2, RCN1, RCN2, RDH10, RDX, RECQL, REEP5, RETREG3, RHOA, RHOC, RHOG, RIDA, RNF213, RNH1, RNPEP, RO60, ROCK2, RPA1, RPE, RPL10, RPL10A, RPL11, RPL12, RPL13, RPL13A, RPL14, RPL15, RPL17, RPL18, RPL18A, RPL19, RPL21, RPL22, RPL23, RPL23A, RPL24, RPL27, RPL27A, RPL28, RPL29, RPL3, RPL30, RPL31, RPL32, RPL35A, RPL36, RPL38, RPL4, RPL5, RPL6, RPL7, RPL7A, RPL8, RPL9, RPLP1, RPLP2, RPN1, RPN2, RPRD1B, RPS11, RPS12, RPS13, RPS14, RPS15, RPS15A, RPS16, RPS17, RPS18, RPS19, RPS2, RPS20, RPS21, RPS24, RPS25, RPS27L, RPS28, RPS3, RPS3A, RPS5, RPS6, RPS6KA3, RPS7, RPS8, RPS9, RPSA, RRAS, RRBP1, RRM1, RRP8, RSL1D1, RSU1, RTCB, RTN3, RTN4, RTRAF, RUFY1, RUVBL1, RUVBL2, S100A10, S100A11, S100A13, S100A16, S100A4, S100A6, S100P, SAE1, SAFB, SAMM50, SAR1A, SARNP, SARS2, SCAMP3, SCARB2, SCCPDH, SCFD1, SCP2, SCRN1, SDC1, SDCBP, SDF4, SDHA, SDHB, SDSL, SEC11A, SEC13, SEC22B, SEC23A, SEC23IP, SEC24C, SEC31A, SEC61A1, SEC61B, SELENBP1, SERBP1, SERPINB1, SERPINB6, SERPINB9, SERPINC1, SERPINF1, SERPINH1, SF1, SF3A1, SF3A3, SF3B1, SF3B2, SF3B3, SF3B5, SF3B6, SFN, SFPQ, SFXN1, SFXN3, SGTA, SH3BGRL, SH3BGRL3, SHMT2, SHTN1, SKP1, SLC12A2, SLC1A5, SLC25A1, SLC25A11, SLC25A13, SLC25A3, SLC25A4, SLC25A5, SLC25A6, SLC2A1, SLC3A2, SLC7A5, SLIRP, SLK, SMC3, SMS, SND1, SNRNP200, SNRNP40, SNRNP70, SNRPA1, SNRPB2, SNRPD1, SNRPD2, SNRPD3, SNRPE, SNRPF, SNU13, SNW1, SNX1, SNX3, SNX5, SNX6, SOD1, SOD2, SON, SORD, SPAG9, SPATS2, SPR, SPTAN1, SPTBN1, SQOR, SQSTM1, SRC, SRI, SRM, SRP14, SRP54, SRP68, SRP72, SRP9, SRPRB, SRRM2, SRRT, SRSF1, SRSF2, SRSF3, SRSF6, SRSF7, SRSF9, SSB, SSBP1, SSR1, SSR3, SSR4, SSRP1, STAM2, STAT1, STAT3, STAU1, STIM1, STIP1, STOM, STOML2, STRAP, STT3A, STT3B, STX7, STXBP3, SUB1, SUCLA2, SUCLG1, SUCLG2, SUMO1, SUPT16H, SYNCRIP, SYNE1, SYPL1, TAF15, TAGLN2, TALDO1, TARDBP, TARS1, TBC1D15, TBCA, TBCB, TBCE, TBL2, TCEA1, TCOF1, TCP1, TECR, TES, TESC, TFG, TFRC, TGM2, TGOLN2, THRAP3, THUMPD1, TIMM13, TIMM44, TIMM50, TIMM8A, TJP1, TKFC, TKT, TLN1, TM9SF2, TM9SF3, TMCO1, TMED10, TMED2, TMED4, TMED7, TMED9, TMEM205, TMEM230, TMEM43, TMOD3, TMPO, TMSB10, TMSB4X, TMX1, TNPO1, TNS3, TOMM22, TOMM40, TOMM70, TOP1, TOP2B, TOR1AIP1, TP53BP1, TP53I3, TPD52, TPD52L1, TPD52L2, TPI1, TPM2, TPM3, TPM4, TPP1, TPR, TPT1, TRA2A, TRA2B, TRAM1, TRAP1, TRIM25, TRIM28, TRIR, TSLIG3B, TSLIG3C, TST, TTC1, TTLL12, TUBA1B, TUBA1C, TUBA4A, TUBB, TUBB3, TUBB4B, TUBB6, TUBB8, TUFM, TWF1, TXN, TXN2, TXNDC12, TXNDC17, TXNDC5, TXNL1, TXNRD1, U2AF2, U2SURP, UBA1, UBA2, UBAP2L, UBE2G1, UBE2L3, UBE2M, UBE2N, UBE2V2, UBQLN1, UBQLN2, UBR4, UBTF, UCHL1, UFL1, UGDH, UGGT1, UGP2, UMPS, UNC45A, UQCRB, UQCRC1, UQCRC2, UQCRQ, USO1, USP10, USP14, USP5, VAPA, VAPB, VARS1, VASP, VAT1, VCAN, VCL, VCP, VDAC1, VDAC2, VDAC3, VIL1, VIM, VPS26A, VPS29, VPS35, VPS4B, VTA1, WARS1, WDR1, XPO1, XPO7, XRCC5, XRCC6, XRN2, YARS1, YBX1, YBX3, YLPM1, YTHDF3, YWHAB, YWHAE, YWHAG, YWHAH, YWHAQ, YWHAZ, ZC3H15, ZC3HAV1, ZC3HAV1L, ZFR, ZMPSTE24, ZNF207, ZNF428, ZYX
